Gene lists read by software from the paper's tables and supplementary files (Rummagene). Names were converted to human gene symbols, whatever the organism studied; row order is not kept.

Genes (9): BRAF, EPCAM, GNA13, LRP1B, MYCL, PARP2, STK24, TSC1, YES1
Column: JO2020-5675020.nxml--Gene
Caption: MYCL, PARP2, YES1, and STK24 exhibited statistically significant difference with P value < 0.05 (**Table 2**)  Genes with differentially mutation frequency in PSs and MSsLRP1BBRAFEPCAMGNA13MYCLPARP2YES1STK24TSC1

Paper: PMC7519439
